Paper: PMC6689010 (part 3 of 3)
Gene lists read by software from the paper's tables and supplementary files (Rummagene). Names were converted to human gene symbols, whatever the organism studied; row order is not kept.

Column: 41467_2019_11551_MOESM6_ESM.xlsx-d-Is_the_gene_a_target_of_SMAD1-4
Caption: of any SMAD (i.e., considering SMAD1/2/3/4; full list of SMADs targets in Supplementary Data **3d**)  Supplementary Data 3
Genes (20): PPP6C, FSCN1, COL14A1, GSN, GLI2, F2RL1, PTCH2, SMAD1, EIF4A2, GTF3C3, MEOX1, ENC1, F2RL2, OSBPL10, F2R, DUOXA1, TMEM108, FXYD6, PLEKHG4, PITPNM3

Column: 41467_2019_11551_MOESM6_ESM.xlsx-d-Unnamed_12
Caption: of any SMAD (i.e., considering SMAD1/2/3/4; full list of SMADs targets in Supplementary Data **3d**)  Supplementary Data 3
Genes (66): HIP1R, AFAP1L2, NOTCH2, FAP, ITGBL1, GALNT11, F2RL1, TGFBI, MAML2, ZNF365, PLEKHH2, ANXA4, HMCN2, CRABP2, ELN, ENC1, ARHGAP6, LYPD1, SPON2, LTBP2, STON2, NUP88, PCDHGC4, IRX4, CHST6, MAP3K4, AKR1C2, PCDHGA11, GTF2IRD1, CHD3, MTMR11, AKR1C1, PCDHGC5, SERTAD4, CCN2, PLS3, EGLN1, COL12A1, ANXA1, CD44, COL4A1, PHF19, LIMA1, SYTL2, MARVELD1, ARHGAP22, GSN, GOLM2, RBMS3, SPRED2, EXT2, PDE4D, SPECC1, EIF4A2, NT5E, SETBP1, FAM107B, GLI2, PRR15, ABCA5, LTBP3, FAT4, SMAD2, PCDHGA1, DCLRE1B, PTHLH

Column: 41467_2019_11551_MOESM6_ESM.xlsx-d-Unnamed_13
Caption: of any SMAD (i.e., considering SMAD1/2/3/4; full list of SMADs targets in Supplementary Data **3d**)  Supplementary Data 3
Genes (128): PCDHGC5, AFAP1, MAML2, HIP1R, PLS3, GSN, EGLN1, FAM107B, RASL11B, PDE4D, MAPK10, LMX1B, SDCCAG8, MATN2, TSHZ3, SPECC1, FMOD, GPX3, IRX4, SPRY2, SH3BP5, SYTL2, MARVELD1, ELN, RBMS3, GALNT11, NOTCH2, GLI2, GALNT10, NRXN2, ABCA5, CRACD, EIF4A2, PHF19, SCD5, AMOT, ALDH18A1, NT5E, ANXA4, DCLRE1B, ANGPT1, ANKS1B, PRR15, MAP3K4, COL4A1, LLGL1, CD44, TSPAN8, COL22A1, GYPE, TCF7L1, LIMA1, HMCN1, SMAD3, LTBP3, CACHD1, CHD3, BICC1, LYPD1, ARHGAP22, PCDHGA1, KLHL4, GNG2, AKR1C1, GOLM2, PCDHGA11, SPRED2, SERTAD4, CMTM3, FN1, FAT4, LEFTY2, FOXP2, CCDC24, HMCN2, F2RL1, HSD17B4, EXT2, COL12A1, ENC1, ZNF365, FIBIN, AFAP1L2, FLRT2, CHODL, CMKLR1, DCLK1, POSTN, PTPN13, ARHGAP6, LTBP2, EPHB3, PAPSS1, PLEKHH2, GLIPR2, GPC6, FBN1, MYO16, TMEM108, CCN2, NTM, ELAPOR2, SPON2, HS3ST3B1, ANXA1, GTF2IRD1, STON2, MXRA5, MTMR11, COL5A2, ITGBL1, CPE, CRABP2, CORO2B, SETBP1, FREM1, PTPRR, TGFBI, MN1, MRC2, CHST6, ACSS3, PRICKLE2, PCDHGC4, NUP88, FAP, AKR1C2, PTHLH

Column: 41467_2019_11551_MOESM6_ESM.xlsx-d-Unnamed_14
Caption: of any SMAD (i.e., considering SMAD1/2/3/4; full list of SMADs targets in Supplementary Data **3d**)  Supplementary Data 3
Genes (240): CCDC24, ARHGAP6, FBXO17, PTCH2, AKR1C2, TGFBI, ABI3BP, SCARA3, MYH10, BNC2, FLRT2, ZNF521, THBS4, PCNX2, ARHGAP22, CMKLR1, PTPRA, RBMS3, ITPR1, TMEM108, LYPD1, PELI2, ANXA1, SLC2A10, BICC1, GALNT11, TSPAN8, AFAP1, FIBIN, BOC, CD302, FMNL3, POSTN, DCLK1, FREM1, SLC16A4, MMP2, TP63, DCHS1, AFAP1L2, COL5A2, UCHL1, PDIA5, F2RL2, GLIPR2, FXYD6, CORO2B, GNG2, COL3A1, ROBO1, PDE4D, KDM1A, BMP4, MYO1D, MATCAP2, STK32B, TRPS1, TARS1, LPAR1, CDK6, F2RL1, APBB2, AK5, COL12A1, MAGEH1, LEFTY2, ARB2A, DPT, PTPRN2, SH3BP5, ID2, NFIX, RIMS4, CACNB4, OXER1, LTBP3, COL8A1, CNTN4, DAP, SMAD4, ABCA5, EDA2R, IGFBP7, SNTB1, PENK, MXRA5, CYP27A1, MTMR11, PLXDC2, NEK11, PCSK5, PRKD1, PHACTR1, LRRC4C, LMO3, STK32A, OGN, SLIT3, HS3ST3B1, KCNS3, VCAN, ACSS3, RASL11B, CDK5RAP2, BMP6, SH3PXD2B, ITGBL1, LINGO1, GPR161, NTM, PLSCR4, FSCN1, PTN, BEND7, LTBP2, ACHE, ENC1, MATN2, EPB41L1, EPB41L2, CD34, EXT2, COL22A1, LEPR, ANXA4, EPHB2, ITIH5, GPC6, APCDD1L, EBF2, TBX18, SCN4B, SUMF1, FUT8, ADGRA3, NBL1, DOCK3, FBLN2, DAPK1, TSHZ3, PDGFD, ELAPOR2, SCG2, ZC3H14, ENPP2, RGS17, GALNT10, GYPE, MYRIP, IL33, EMILIN3, C1QTNF4, NRK, PLCXD3, PPP4R2, TCF7L1, BTBD19, PRICKLE2, COL24A1, PLS3, PLA2G4A, NAALADL2, RNF112, ESR1, MYO16, CCN2, SLC24A3, AMOT, PITPNM3, SYTL2, CRACD, SMOC2, CPE, NRDC, TANC2, FOXP2, LOXL1, FAM107B, KIRREL1, MRC2, CCDC125, LRRC17, FNDC1, GLIS3, GAP43, NRXN2, DDR2, KCNN3, SESN3, FN1, COLEC11, SDCCAG8, ATP10A, MN1, IRX4, EBF1, MAML2, PTHLH, CCDC80, TGFB3, NMNAT2, EEIG2, PAK1, UNC5C, ANKS1B, LMX1B, OAT, SLC16A2, CRISPLD1, GULP1, CHSY3, LTBP4, ASAP2, RGL1, SETBP1, AMIGO2, STON2, DSEL, HMCN1, PAPSS1, TCF21, ITGB5, ZNF618, SCD5, SPRY2, FBN1, EBF3, HSD17B4, GCOM1, CPEB1, SDC3, OLFML1, CACHD1, ANGPT1, SPATA18, EPHB3, PRR15, FMOD, FRZB, CMTM3

Column: 41467_2019_11551_MOESM6_ESM.xlsx-e-hECM_network-genes
Caption: of any SMAD (i.e., considering SMAD1/2/3/4; full list of SMADs targets in Supplementary Data **3d**)  Supplementary Data 3
Genes (674): MDK, MN1, ZNF302, EEIG2, C9orf72, CDCA2, TDRP, ADGRA2, SLC66A3, TPST1, COL4A5, LASP1, HAAO, CHST14, ITGBL1, POSTN, IGFBP7, ECM2, CD9, HNMT, MFAP2, COL1A2, ALDH18A1, COL8A2, NPY1R, LSP1, SLC19A1, PHF19, ZFP90, PLA2R1, CDK5RAP2, SAYSD1, ANKRD65, DACT3, ELOVL4, VILL, LHFPL6, CORO2B, PRRX2, CYGB, AFAP1, DSEL, NAGLU, PI16, CMTM3, ZNF618, ITPRIPL2, AGRN, ENTPD1, SLC2A10, CDC50B, THBS3, F2RL1, EPB41L2, SUSD2, CYP19A1, KIAA1755, CPXM2, KIF13B, PCDHGA11, SLC66A2, ANKS1B, AKR1C3, PCSK5, MRC2, NTM, ELAPOR2, IRX4, HAUS7, COL5A2, UBN1, MTMR11, VCAN, LYPD1, FBXO17, AMIGO2, NUP88, ZC3H14, XRCC4, TRAF5, PTPN13, DNM1, PDXK, KCNN3, TSHZ3, FBLN7, CLIP3, GPR153, BTBD19, EFEMP2, POC5, SOD3, RARS2, CRACD, PRSS35, NOTCH3, SEZ6L, ACVR1, LUM, PAPLN, F2R, NIPSNAP3B, RFX5, UTP4, CD34, FBLN2, CFAP300, SYP, TMEM98, PLSCR4, CPEB1, PTPRR, SOX8, CRISPLD1, GDF6, LPAR1, CERCAM, IFT52, C1QTNF7, KCNS3, FGD5, ATP8B2, HMGCLL1, HAPLN1, DAP, GOLM2, NRXN2, PLD4, MGME1, NEK11, OLFML3, GDPD5, EPHB2, FBN1, ANXA4, OAF, INMT, CNTN4, NEMP2, SERPINE2, PDIA5, LDLRAD2, DUOX1, ENPP2, TMEM119, TNMD, SNCAIP, COLGALT2, CDH6, CILP, BICC1, ABCA5, TPPP3, GULP1, DCN, LEPR, PIF1, SPARC, RANBP3L, SLC17A5, CCDC125, PLAT, PAPSS1, AFAP1L2, CHODL, TGFB3, KDM1A, GDNF, GLIPR2, TRO, GPC6, BMP8B, THY1, GSTM5, NT5E, PCDHGC5, COL3A1, ARHGEF40, ATP2A3, MS4A2, TOM1, SDC2, CYTL1, GLIS3, DCLK1, DIO2, TGFBI, PLAC9, RIMS4, WBP2, TNXB, LRRC17, FIBIN, PODNL1, ITIH5, CHSY3, PPP4R2, LEFTY2, OSBPL10, FYN, NCAM2, TMEM231, CCDC24, EDA2R, MEOX2, PITPNM3, UCHL1, RERG, TMSB15B, LTBP2, FUT4, SUMF1, ACSS3, ENTPD3, SCN4B, CTTNBP2, OLFML1, ATL1, CLDN11, PLXNB3, MAML3, FOXL1, KCNK17, SARDH, MAPK10, ZDHHC1, TENT5A, CABLES1, PXDN, LLGL1, ENC1, FSCN1, SYTL2, MMP16, DCHS1, SPECC1, GRIN2C, ECRG4, DENND6B, RABGGTB, ANXA1, ROBO1, BMP6, HSD17B4, NYNRIN, PCDHGA1, SSC5D, COL24A1, FBLN1, DUOXA1, PALM, RTL3, PDE4D, THBS4, COL4A2, C3orf70, DAPK1, KCND1, PCNX2, COL14A1, PCDHB7, RECK, KDELR3, STARD5, PNMA2, GAP43, PSMB2, GSN, CACHD1, BOC, UCMA, GLI1, EIF4EBP2, ITGB5, SCG2, EXOC3L4, PRR15, GPM6A, GPX3, FUT8, ZNF521, KHDC1, SH3BGRL, STK32B, SVEP1, CRABP2, SLC6A9, MYO1D, GPR161, WNT10B, GYPE, ALDH1A2, TCF21, TMOD1, DUOX2, SOD2, GPX8, PCOLCE2, COMP, PTPRN2, LTBP4, PENK, ABCC5, MATN2, OXER1, SERTAD4, ARHGAP6, FLRT2, RAB31, NRDC, OGN, MAB21L1, EPB41L1, GALNT11, C1QTNF4, MYO1E, CYB5D2, BNC2, SMOC2, NOTCH2, IL33, CA5B, WDR33, NRK, F2RL2, COL8A1, ANGPTL5, CCDC89, CYBRD1, NHLRC4, HHIPL1, NMNAT2, CHRD, RBMS3, TP63, FANCL, PSMD11, FGL2, LMO3, TMEM108, CUL1, SPIN4, SLC16A2, MARVELD1, PLXDC1, CNPY4, TANC2, LAMP5, NPAS3, PCOLCE, CAPN5, DZIP1, POGLUT3, GCOM1, COL4A3, FN1, COL6A1, PDGFD, HMCN2, PCDHB12, PTCHD4, SLC35G1, PODXL2, CBR3, ELN, AK5, CTHRC1, RTL5, WAC, GNB1, SNTB1, PLXDC2, MAP3K4, MYH10, FAT4, SDCCAG8, CBLB, SLIT3, CEP126, COLEC11, EBF1, TBC1D8B, SFXN3, CPT1C, STK32A, STS, PRICKLE2, SHISA2, DTNA, COL15A1, CCN2, ZNF396, S100A4, PABPC4L, PAMR1, C1QTNF2, LOXL2, PRKD1, SPON2, TSPAN8, THEM5, GLI2, TNNC2, SH3PXD2B, SPRY2, DCLRE1B, ESR1, MORC4, MYO16, TARDBP, ADGRG2, ISLR, CTXN1, ANGPT1, CACNB4, SERPINF1, TIAM1, EBF2, AOC3, MFAP5, SEPTIN6, MAGEH1, PCDHB10, RNF112, CPE, MGP, TENM4, AEBP1, EIF4A2, SCARA3, AKR1C2, PHACTR1, GPR68, SESN3, OAT, AKR1C1, PCYOX1L, PTN, GNG2, SMIM14, PTCH2, ACSS2, XG, APCDD1L, FCHSD1, SV2A, MMP14, SMCO3, KLHL29, CYTH3, COL12A1, EGLN1, SFRP4, SLC16A4, CCDC80, TARS3, AZIN2, RINT1, PAK1, MMP2, IGFBP6, EHD2, ASPN, TARS1, PPP1R36, ITPR1, PODN, PPP6C, PLA2G4A, LOX, OMD, ADGRA3, SGCE, IFT56, PLEKHH2, LINGO1, COL9A2, MXRA5, ATP10A, EVC, FOXP2, HECA, MAML2, COL4A1, TREX2, MATCAP2, HMGN5, REM1, ART4, PCDHGC4, FAM180B, FAM107B, AMOT, TPBG, FAP, USO1, RFTN2, PRCD, CHRNA3, CYP27A1, LRRC4C, LOXL1, BEND7, SPRED2, EMILIN3, ZNF423, SYT17, LPAR4, C8orf34, ZNF365, COL16A1, PDZD4, GTF3C3, EBF3, TRPS1, PCDHGC3, SDC3, SCUBE2, NCS1, RASL11B, ID2, FRZB, PTPN9, SCG5, GALNT10, BMP4, KCNA6, CD44, CDH11, FZD3, HS3ST3B1, DOCK3, FMOD, RAB36, FNDC1, COL4A4, DPYSL3, BNIP3L, GTF2IRD1, CHRDL1, MOXD1, SOSTDC1, ABI3BP, IGSF10, RGS17, ARSJ, MRAP2, TBX1, HEYL, PABPC5, CALHM5, MEOX1, TCF7L1, TCEAL5, MEX3D, SLC24A3, TOP6BL, PTPRA, SEPTIN11, MYRIP, ARB2A, ATP1B4, CAVIN1, STON2, ANTXR1, MR1, SUGT1, PINLYP, RUSC1, CD302, CMKLR1, EPHA3, CLEC11A, DPT, GOLGA5, RGL1, CREB3L2, BGN, COL5A1, UNC5C, COL6A2, AMD1, PRUNE2, PLS3, DFFA, GJC2, ATP10D, LRRC4B, LTBP3, NBL1, SCD5, SETBP1, BST1, PELI2, COL22A1, PDE5A, GAL3ST4, TRABD2B, EPHB3, CCL28, SLC1A7, MFAP4, SPTBN2, CENPP, HIP1R, ESM1, GOLM1, CTSO, CDH19, NAALADL2, NFIX, PNMA8B, IMPA2, KLHL4, LIMA1, EXT2, MINDY3, PTGS1, PLEKHG4, IL16, KIRREL1, EFS, FREM1, SH3BP5, RIC3, SLFN13, LOXL3, TMEM35A, CTSK, ANO1, DDR2, ACHE, PRCP, CHST6, NGEF, FMNL3, SCRG1, MXRA8, ASAP2, SULF1, HENMT1, HMCN1, IFRD2, CHD3, PTHLH, ARHGAP22, RBM43, TBX18, SPATA18, FCER1A, LETMD1, FRMD4B, CNIH3, QPCT, PPFIBP1, TCEAL7, COL1A1, EIF2AK4, LMX1B, PLCXD3, FMO1, CUL4B, SLIT2, CDK6, NKAPL, ZBTB7C, APBB2, FXYD6, TIMP2, LDOC1, ALDH1A1, ECM1, CCNG2, HSD11B2
